Paper: PMC9533691
Source: Rummagene, which extracts columns of genes from supplementary tables. Genes are given as human symbols even where the study used another organism, and not in the table's order.

Column: MOL2-16-3465-s005.xlsx-Sheet1-genesymbol
Caption: computationally predicted and experimentally validated miRNA‐target interactions. The miR‐126‐target interactions are listed in Tables **[Link]**  Table S1. The miRNA‐mRNA interaction pairs predicted by the miRWalk2.0 database  Click here for additional data file
Genes (1315): AAK1, ABAT, ABCB8, ABCC1, ABCC2, ABCC5, ABCC8, ABCE1, ABCF1, ABCG1, ABHD4, ABI1, ABI3BP, ABLIM2, ABR, ACAP2, ACSL3, ADAM12, ADAM17, ADAM22, ADAMTS12, ADAMTS15, ADAMTS5, ADAMTS9, ADAMTSL1, ADARB1, ADARB2, ADAT2, ADD2, ADGRA2, ADGRE5, ADGRF4, ADGRG2, ADGRL1, ADH1B, ADIPOQ, ADRB1, ADSS2, AFF2, AGPS, AHNAK, AK3, AKAP12, AKT3, ALDH1L2, ALDH3B1, ALG10B, ALG2, AMMECR1, AMMECR1L, ANGPT2, ANGPTL4, ANKDD1B, ANKFN1, ANKH, ANKS1A, ANKS1B, ANO6, ANTXR2, ANXA11, AP4E1, AP4S1, AP5S1, APBA1, APBB2, ARAP2, ARB2A, ARCN1, ARFGEF1, ARGFX, ARHGAP35, ARHGAP42, ARID1A, ARID4B, ARK2C, ARL11, ARL17B, ARMCX5-GPRASP2, ARPP19, ARRB1, ARSB, ATE1, ATF2, ATF7IP, ATG14, ATP11C, ATP13A3, ATP13A4, ATP2B4, ATP4B, ATP6V1D, ATXN1, ATXN10, ATXN1L, BACE1, BACH2, BANP, BARD1, BCCIP, BCL11A, BCL2, BCL6, BCLAF3, BDH2, BDNF, BHLHE22, BID, BKGD, BNC2, BORCS7, BRAF, BRD4, BRD7, BRF1, BRI3BP, BTAF1, BTBD9, BTNL9, C10orf67, C10orf95, C11orf21, C11orf86, C13orf42, C14orf119, C14orf132, C16orf82, C1orf226, C3orf18, C3orf22, C4orf33, C5orf24, C5orf63, C8orf44-SGK3, C8orf82, CACNB2, CADM2, CALCOCO1, CALHM5, CALML4, CALN1, CAMK1D, CAMK2A, CAMK2G, CAND1, CASP10, CBFA2T2, CBL, CBLB, CBX7, CCDC125, CCDC186, CCDC190, CCDC25, CCDC40, CCDC73, CCDC85C, CCIN, CCNE2, CCNL2, CCNQ, CCSER1, CCT6A, CD151, CD164, CD207, CD300E, CD36, CD46, CD59, CD84, CDC14A, CDC14B, CDC42, CDC42BPA, CDC42EP3, CDC42EP4, CDC42SE2, CDH2, CDH4, CDH6, CDK1, CDK17, CDK20, CDKL2, CDON, CENPP, CEP41, CEP43, CEP57L1, CEP97, CFAP97D1, CFLAR, CGREF1, CHD2, CHD6, CHEK1, CHERP, CHKA, CHRNA7, CHRNB2, CHRNB3, CHST11, CHST15, CHST3, CHST9, CIDEC, CLDN11, CLDN17, CLDN2, CLN3, CLNK, CLTC, CLUL1, CMIP, CNIH1, CNOT4, CNR1, CNTLN, CNTN6, COA1, COIL, COL4A5, COL5A2, COL8A1, COL9A1, COTL1, CPM, CRB3, CREB5, CREM, CRK, CRTC1, CS, CSH2, CSHL1, CSNK1G3, CSNK2A1, CSRNP3, CTXND1, CUTC, CXCL12, CXCR6, CXXC4, CYB5B, CYB5R5, CYP21A2, CYP3A7, CYP8B1, CYREN, CYSLTR2, DAPK1, DAPP1, DBT, DCAF1, DCBLD2, DCLK1, DCUN1D5, DDX18, DDX25, DDX6, DDX60L, DEFB132, DELE1, DENND2A, DERL1, DGKD, DGKQ, DGLUCY, DHX33, DHX34, DIAPH2, DIDO1, DIP2A, DIP2C, DISP2, DLAT, DLG4, DLGAP2, DMRTA1, DNAAF4, DNAJB7, DNAJC2, DNAJC27, DNAL1, DNM3, DNMT3A, DNMT3B, DOK6, DPH6, DPPA3, DPYSL5, DRAXIN, DRC8, DSC2, DTX3L, DTX4, DUSP3, DUSP8, DYRK1A, EBF1, EDA2R, EDF1, EDNRA, EEF2KMT, EFCAB11, EFNA5, EFNB1, EGF, EGFR, EHF, EIF2B1, EIF4E3, EIF4H, EIF5A2, ELAVL2, ELF2, ELL2, ELMOD1, ELOF1, ELP2, EMG1, EMILIN3, EML1, ENAH, ENDOV, ENTPD3, EP300, EP400, EPB41, EPC1, EPHA4, EPN1, ERFE, ERG, ERMP1, ERV3-1, ESRRB, ESRRG, ETV1, EXD2, EZH1, F11R, FAABTP, FADS2, FAF2, FAM110C, FAM120AOS, FAM124A, FAM161A, FAM169A, FAM184B, FAM204A, FAM20C, FAM216B, FAM241A, FAM32A, FAM53B, FAM76B, FARP1, FASTKD1, FBN2, FBXL14, FBXL20, FBXL4, FBXO10, FBXO22, FBXO25, FBXO33, FBXW7, FBXW8, FCGR1A, FCN1, FEM1A, FEM1C, FERMT1, FERRY3, FHIP1A, FHIT, FIGN, FKBP7, FLOT2, FLVCR1, FNBP1L, FOXL2NB, FOXN3, FOXO3, FOXO3B, FRMD1, FRMD4B, FRRS1, FRRS1L, FSD1L, FUBP1, FUNDC1, FYN, FZD3, GAB1, GABBR1, GABBR2, GABPB1, GABRA4, GABRG3, GAGE1, GARIN1A, GARIN3, GASK1A, GATA5, GATAD2A, GATAD2B, GBP4, GBP5, GCNT2, GCSAM, GDF7, GFOD2, GIT2, GJC3, GLG1, GMEB2, GNA13, GNAI3, GNAO1, GNAQ, GNAT1, GOLGA7, GOLGA8B, GOLGA8F, GOLGA8G, GOLPH3, GP2, GP5, GPATCH2, GPATCH2L, GPC6, GPR39, GPRASP3, GPRIN2, GPSM1, GRAMD1B, GRAP2, GREB1L, GRIA3, GRIK3, GRIN2B, GRSF1, GSG1, GSTM3, GSTO2, GTF3C4, GYG1, H2BC21, H3-3B, H3-7, HACD4, HAL, HAND2, HCFC1, HDAC4, HDGFL3, HDIP1, HDX, HEBP2, HHLA2, HILPDA, HKDC1, HLA-C, HLCS, HMGCLL1, HMGCS1, HMGCS2, HNRNPA0, HNRNPA1, HNRNPA1L2, HNRNPR, HOOK3, HOXA1, HOXB4, HP1BP3, HPSE, HPSE2, HS3ST3A1, ICAM1, IFIT2, IFIT3, IFIT5, IFT38, IGF2BP1, IGF2R, IGFBP5, IGFBP7, IGFBPL1, IL17RE, IL18BP, IL21, IL6ST, ILK, ILRUN, INAFM2, INPP4A, INPP5K, INSL4, INSYN1, INSYN2B, INTS6L, INTS7, IP6K1, IP6K2, IPCEF1, IPO9, IPPK, IRAK1, IRAK1BP1, IRAK3, IRF2, IRF2BP2, IRGQ, ITGA6, ITGB1, ITGB5, ITGB8, ITPKB, ITSN1, IYD, JADE1, JADE2, JAG2, JAK2, JAM2, JKAMP, JPH2, KANK2, KATNIP, KBTBD3, KCNH1, KCNH7, KCNJ4, KCNMB4, KCNN3, KCNT2, KCTD11, KCTD6, KIAA0513, KIAA1143, KIAA1328, KIF13B, KIF1A, KIF1B, KIF21B, KIT, KLF7, KLHDC10, KLHL21, KLHL24, KLHL4, KLRD1, KMT5C, KNDC1, KPNA5, KPNA6, KREMEN1, KRTAP10-2, KRTAP10-9, KRTAP11-1, KY, KYNU, LACTB, LARGE1, LARP1B, LAT2, LCA5, LCOR, LCORL, LEPROT, LFNG, LHX6, LIAS, LIFR, LIN28B, LIN7A, LIN7C, LINGO2, LIPG, LITAF, LNPEP, LPCAT1, LPGAT1, LPIN1, LPP, LRCH4, LRFN2, LRP11, LRP1B, LRP6, LRPAP1, LRR1, LRRC25, LRRC34, LRRC3B, LRRC49, LRRC4C, LRRC55, LRRC8A, LRRK1, LRRTM4, LSM11, LYSMD3, MAN1A2, MAP3K19, MAP3K7, MAP4, MAP4K2, MAP9, MAPK8IP3, MAPK9, MAPKAPK3, MARCHF4, MARCHF5, MARVELD1, MBNL2, MCF2L, MCHR1, MCOLN3, MCTP1, MDFIC2, MDGA1, MED28, MEF2C, MEF2D, MEST, METTL16, METTL21A, MFN1, MGMT, MIB1, MICAL2, MICAL3, MKX, MLLT1, MMAA, MOB1A, MPC2, MPZL3, MR1, MREG, MRPL43, MRPS11, MRPS5, MRTFB, MSI2, MTF1, MTHFR, MTMR2, MTMR9, MTPN, MTX3, MYLK, MYO10, MYO15A, MYO16, MYO18A, MYO6, N4BP3, NAAA, NADK2, NANP, NAPB, NAPEPLD, NARS1, NAV2, NAXD, NBEAL1, NCBP3, NCF4, NCK1, NCMAP, NCOR2, NDST1, NDUFC2-KCTD14, NEDD1, NEGR1, NEK9, NF1, NFIB, NFIC, NGDN, NHEJ1, NHSL2, NIPAL3, NIPBL, NIT1, NKAIN3, NKAP, NLE1, NLN, NOB1, NOL9, NOS1, NOTCH2NLC, NPR3, NPY4R2, NR2C2, NR3C2, NR5A2, NREP, NRG1, NSG1, NSMCE3, NT5E, NTAQ1, NTN4, NTNG1, NTNG2, NTRK2, NTRK3, NUDCD2, NUFIP1, NUP37, NYAP2, OAS2, OLFML2A, OPA3, OPRL1, OR10A2, OR10G7, OR4K2, OR51L1, OR56A1, OR5A1, OR5AN1, OR5M1, ORMDL3, OSBPL6, OTUD7B, P2RX1, P2RX7, P2RY8, PAFAH1B2, PAG1, PAK3, PAK5, PANK1, PANK2, PAQR5, PAX6, PAXIP1, PBLD, PCDH11X, PCDH15, PCNX4, PCYT1B, PDCD2, PDCD6IP, PDE12, PDE2A, PDE3A, PDE4DIP, PDF, PDGFA, PEX26, PEX5, PEX5L, PFKFB1, PGM3, PGM5, PHF12, PHF20, PHKA2, PHTF2, PIAS1, PIK3C2A, PIK3CD, PIK3IP1, PIK3R2, PIK3R3, PIMREG, PKP2, PLA2G2D, PLAAT5, PLCH1, PLD4, PLD5, PLEKHA1, PLEKHA6, PLEKHA8, PLEKHG5, PLEKHH2, PLP1, PLPPR4, PLSCR4, PLXDC2, PLXNA2, PLXNA4, PMEPA1, PMM1, PMP22, PNPT1, POC1B, POGK, POGZ, POLDIP3, POLG, POLR3E, POLR3F, POM121, POU2F1, PPARGC1B, PPAT, PPFIBP1, PPL, PPP1R12B, PPP1R16B, PPP2R1A, PPP2R2B, PPP2R2C, PPP2R5E, PPP4R3B, PRC1, PRICKLE1, PRKAA2, PRKACB, PRKAG2, PRKAR2A, PRKCA, PRKCB, PRKCD, PRKN, PRKX, PRP4K, PRPSAP1, PRTG, PSD3, PSD4, PSG9, PSMF1, PTCD3, PTCH1, PTGR3, PTPMT1, PTPN11, PTPN20, PURB, PUS7, PUS7L, PWWP3A, PYGB, PYGO1, PYGO2, QSER1, QTGAL, QTMAN, RAB11A, RAB14, RAB15, RAB20, RAB21, RAB22A, RAB26, RAB27A, RAB40A, RAB6A, RAB6B, RACGAP1, RAD18, RAD51C, RAD54B, RAD54L2, RALGAPA2, RANBP3L, RAP1B, RAP1GAP, RAPH1, RASA2, RASGEF1C, RASGRF2, RASSF2, RBFA, RBM18, RBM23, RBM41, RBMS1, RBSN, RC3H1, RCAN1, RECK, RECQL5, REEP1, REL, RELCH, RFPL2, RFX7, RGL1, RGS12, RHOT1, RIMOC1, RIMS4, RNASE4, RNF125, RNF130, RNF157, RNF166, RNF182, RNF185, RNF39, RNF40, RNF7, ROBO2, ROR1, RPAP2, RPL22, RPL27A, RPRD2, RPRM, RPRML, RPS6KA1, RPS6KA6, RPS6KC1, RPS6KL1, RPUSD1, RSPRY1, RTKN, RTRAF, RUBCN, RUBCNL, RUFY2, RWDD1, RXRA, S1PR3, SACK1F, SACK1H, SAMD12, SAMHD1, SART1, SAXO6, SBF2, SCAPER, SCARA5, SCD, SCG2, SCIN, SCLT1, SCMH1, SCN1A, SCN9A, SCNN1B, SDHC, SDR42E1, SEC13, SEC16A, SEC16B, SEC22A, SEC22B, SEC24D, SEC31B, SEC61A2, SEL1L2, SELENBP1, SELENOT, SEMA3C, SEMA4D, SENP2, SENP8, SEPSECS, SEPTIN8, SERAC1, SERPINA10, SERPINB12, SERPINB13, SERPINB2, SESTD1, SETD7, SEZ6L, SF3A1, SFR1, SFTPA1, SGCZ, SGK3, SGSH, SH3GLB1, SH3PXD2A, SH3PXD2B, SH3TC2, SH3YL1, SHISAL1, SHTN1, SIAE, SIK2, SIRPB1, SKP1, SLAIN1, SLAMF6, SLC12A6, SLC15A4, SLC16A6, SLC16A7, SLC19A2, SLC1A2, SLC22A5, SLC23A2, SLC24A2, SLC25A25, SLC25A3, SLC25A30, SLC25A37, SLC26A1, SLC26A2, SLC26A6, SLC28A2, SLC2A14, SLC2A3, SLC2A8, SLC30A10, SLC30A9, SLC35A3, SLC35F2, SLC35F5, SLC35H1, SLC38A1, SLC38A7, SLC39A10, SLC43A2, SLC45A2, SLC4A4, SLC4A5, SLC4A7, SLC4A8, SLC52A3, SLC5A1, SLC5A10, SLC6A11, SLC7A11, SLC8A1, SLC9A6, SLCO4C1, SLFN13, SLITRK4, SLMAP, SLX4IP, SMAD2, SMAD9, SMARCA1, SMARCAD1, SMARCB1, SMCR8, SNURF, SNX12, SNX13, SOHLH1, SOST, SOX12, SOX15, SOX7, SP110, SP140, SP3, SPATS2, SPDYA, SPRING1, SPRN, SPRR1A, SPSB1, SPSB4, SPTSSB, SRCAP, SRD5A1, SRL, SRP19, SRP9, SSH1, SSR3, SSTR3, ST6GALNAC3, ST7L, ST8SIA2, ST8SIA4, STAMBP, STARD4, STBD1, STC2, STK24, STK25, STK32C, STK38, STON2, STOX2, STPG1, STRIT1, STRN, STX3, STXBP4, SUGP2, SUGT1, SUSD4, SUZ12, SYK, SYNDIG1, SYNE2, SYNE3, SYNJ1, SYNPO, SYNPO2, SYS1, SYTL5, SZRD1, TAB3, TACC1, TACR1, TAF10, TAF8, TAPBP, TARDBP, TBC1D1, TBC1D16, TBC1D23, TBC1D30, TBC1D4, TBCC, TBCK, TBL1XR1, TBL3, TCEA3, TCF7L1, TCHHL1, TCHP, TCP11L1, TEF, TENT4B, TESPA1, TET1, TF, TFDP1, TFEC, TFPI, TGFBR1, THAP8, TIGD6, TIMM17B, TIMMDC1, TLCD4, TLN1, TLR5, TLX2, TMCO2, TMEFF2, TMEM107, TMEM130, TMEM135, TMEM167B, TMEM170B, TMEM184B, TMEM192, TMEM215, TMEM234, TMEM254, TMEM26, TMEM33, TMEM41A, TMEM69, TMEM72, TMEM87A, TMLHE, TMPRSS11A, TMPRSS4, TNFRSF10B, TNFRSF11A, TNFSF15, TNKS2, TNNI1, TOMM40L, TOR1AIP1, TOR1AIP2, TPD52L1, TPGS2, TPH1, TPM3, TRAF4, TRAK1, TRAPPC5, TRDN, TRIM35, TRIM46, TRIM56, TRIM65, TRIM67, TRMT112, TRPS1, TRPV3, TSC1, TSC22D1, TSC22D2, TSHR, TSPAN9, TSPYL5, TTC28, TTC3, TTC39B, TTL, TTLL2, TTYH2, TVP23C, TXLNA, TXNRD1, TYSND1, U2SURP, UACA, UBE2G2, UBE2N, UBE2QL1, UBOX5, UBP1, UBXN2B, UHRF2, ULK1, UMPS, UNC13C, UQCC2, USB1, USP13, USP48, USP6NL, USP8, USPL1, VAMP7, VASH1, VAV1, VCAM1, VCPKMT, VDAC2, VIPR2, VMA21, VPS13C, VPS26C, VPS37B, VPS37C, WAC, WARS2, WASF3, WDFY2, WDHD1, WDR20, WDR26, WDR3, WHAMM, WIPF2, WIZ, WNT9A, WNT9B, WTAP, WTIP, XG, XIAP, XIRP2, XKR9, YEATS2, YES1, YOD1, YTHDF3, ZBTB1, ZBTB10, ZBTB34, ZBTB37, ZBTB43, ZBTB8A, ZC3H12C, ZC3H13, ZC3H14, ZCCHC14, ZDHHC23, ZDHHC24, ZGLP1, ZIC3, ZKSCAN2, ZNF146, ZNF148, ZNF189, ZNF207, ZNF212, ZNF26, ZNF268, ZNF280C, ZNF302, ZNF319, ZNF33B, ZNF365, ZNF37A, ZNF391, ZNF426, ZNF431, ZNF44, ZNF451, ZNF460, ZNF470, ZNF480, ZNF483, ZNF507, ZNF536, ZNF555, ZNF561, ZNF562, ZNF585A, ZNF605, ZNF609, ZNF613, ZNF621, ZNF629, ZNF677, ZNF684, ZNF7, ZNF736, ZNF772, ZNF780B, ZNF831, ZPBP2, ZSCAN25, ZSWIM2, ZZZ3

Column: MOL2-16-3465-s001.xlsx-Sheet1-Target
Caption: computationally predicted and experimentally validated miRNA‐target interactions. The miR‐126‐target interactions are listed in Tables **[Link]**  Table S2. The miRNA‐mRNA interaction pairs predicted by the miRTarBase database  Click here for additional data file
Genes (48): ACVR2B, ADAM9, ADM, AKT2, BCL2, CADM1, CCNE2, CRK, CRKL, CXCL12, CXCR4, DNMT1, E2F1, EGFL7, FOXO3, GRIN2B, HOXA9, IGFBP2, IRS1, KCNJ1, KRAS, LRP6, MERTK, MMP7, NFKBIA, PGR, PIK3CG, PIK3R2, PITPNC1, PLK2, PTPN7, RBMX, RGS3, RHOU, SIRT1, SLC39A6, SLC41A2, SLC45A3, SLC7A5, SOX2, SPRED1, TCF4, TEK, TOM1, TWF1, TWF2, VCAM1, VEGFA
